Paper: PMC12021041 (part 1 of 8)
Gene lists read by software from the paper's tables and supplementary files (Rummagene). Names were converted to human gene symbols, whatever the organism studied; row order is not kept.

Column: ADVS-12-2413819-s001.xlsx-Cerebellum-gene
Genes (930): EZR, NRDC, ATP1A1, COX4I1, FAM107A, DYNC1I1, MAPT, NR2F1, LRIG1, XKR4, AKAP7, TAGLN3, SCN2A, GABRD, GRN, TTYH1, HLA-DQB2, FAM107B, ENOPH1, COL12A1, ERMN, S100B, NONO, SLC17A7, INA, IFNGR1, CBLN1, TIAM1, CTSS, ITGAV, GRIA4, COPG1, MTX2, ATP6AP2, PEBP1, NDRG2, DDX5, ACSBG1, ABCB1, PSMD1, SGK1, MAPK9, RPS12, CDC50A, ITM2C, ATOSA, PLAT, PSMD2, EIF4G3, MARCKS, CELF2, MDH2, NREP, SIL1, RPS5, RGS7, VAMP1, NPTN, FMNL2, C1QC, PDE1C, CAPZB, SNRPN, ADGRB3, ECRG4, TSPAN3, FSTL5, MORF4L2, XRCC5, RPS23, SPIRE1, PCDHAC2, ANKS1B, ALDH2, ITPR1, RPL9, TNK2, TMEM278, EVI2A, RAN, ATRX, BIN1, RYR2, PCMT1, MT3, SORL1, FN1, ANKIB1, JKAMP, NLGN1, CLIC4, BLTP1, SERPINF1, PSIP1, RPS6, TXN, CYTH1, MGAT4A, ABLIM1, NDUFA8, P4HA1, LRRN1, BZW1, RUFY2, TUSC3, ATP6V1D, BANF1, TTLL7, RPL15, PCP4, HNRNPA2B1, ACO2, RGS5, OLFM1, VDAC2, NR4A2, TMEFF1, ITGB1, ACHE, SRP19, THRA, SLC38A5, SLC4A7, EFR3B, UGP2, TMEM59L, RORA, CFI, RPL7, LAPTM4B, AIG1, MYL6, RPL29, CPE, PSMD12, EEF1B2, VCAN, SDC2, ARL6IP5, S1PR1, SGIP1, ARHGAP29, KCND2, IFI6, FYB1, YWHAQ, PDHB, NUCKS1, GEMIN4, CCR2, YPEL3, MTURN, TUBB, DTNA, CSMD3, HSPH1, ANXA1, SLC32A1, SYNE2, NDUFA12, SRI, CHD4, RBFOX3, PHB1, FBXO7, RPN1, QDPR, SRSF11, BCAN, RPS26, GREM1, ATP1A2, PKP4, UCHL1, CCDC136, RTN3, CTSH, RCN2, PNISR, C6orf120, C6orf62, CCPG1, GLUL, HSPE1, MAGI2, JMJD1C, GPR37L1, DUSP26, ACOT7, VAPA, ENO1, BGN, NDUFB10, PRKCB, NSF, RALYL, RBFOX1, MAP9, NEFH, LUZP2, C11orf58, SORT1, ACSL6, CYCS, SRSF5, ATP5F1A, CNBP, RPL22, PIGK, CEND1, NME2, ADD3, TXNIP, LRRN3, ERGIC2, AAK1, GPR75, PPCDC, IMMT, CNTN1, AKR1B1, IGFBP7, HSP90AB1, ADK, PIP4K2A, CCNI, ZC3H10, TMEM167A, DKK3, CRYAB, GOT2, KCNA6, DTX3, ANKRD39, CSF1R, HNRNPF, MFF, MCM3, SMIM8, PTPRG, RAB11A, CYC1, ANLN, CCDC88A, APOE, ARGLU1, GRIA2, PTPRA, DCTN1, FNDC5, B4GAT1, INPP1, MEGF11, ALDOC, HECTD1, APBB1, VWF, DGKG, PTPRZ1, MAP7D2, GABRA1, HNRNPA1, TFAP2B, PCDH15, STXBP5L, RIMS1, NDUFS5, CHN2, KCNK1, GOLGA4, PTPRD, LMNA, PIK3R1, CNOT2, THBD, PRDX2, MFSD2A, SETX, CCT7, ATP8A1, LRP1, SERPINI1, RPS14, GABRG2, RPL19, RETREG1, SCARB2, ERLEC1, NCOR1, MAT2A, OLFM2, BCAS1, PARM1, SLC4A10, ARHGAP24, RALGAPA2, NBEA, SNCA, MYO16, KMT2C, EIF3D, FRMD4A, LARP7, RPS28, PLPP3, DOCK8, ITGB8, NPAS3, NGDN, ATP5F1C, SLC26A11, MACF1, TUBB2A, TXNDC15, SLC8A1, SLC44A1, BTG1, DYNLT3, NT5C3B, TPT1, SERPINE2, PDIA6, PFDN5, SPARC, APOLD1, HPCAL1, NAV3, CALM2, MBP, ATP5MC3, CLDN5, TMEM59, CBLN3, ATP1A3, FAM180A, TMED9, CTNNA3, FEZ1, CABP1, CNR1, LMBRD1, ALAS1, LY6E, UNC13C, RPL6, ATP2A2, PCSK1N, CAPZA2, CTSD, HSP90B1, FYN, HK1, SERBP1, GRM4, CITED2, KIDINS220, SLTM, PAK1, NPC2, CTSB, SLC25A12, SUB1, PSMB5, RARRES1, PLD3, GABBR1, GRID2, RIMS2, ITM2A, CADM2, RPL23, ST3GAL5, NALF1, BRINP1, HNRNPK, PRKAR1A, SNAP25, SUSD4, SNRNP70, SLC39A10, CALR, ATP1B1, ATP5F1B, LAMP2, RAPGEF2, DNM1, ZBTB38, CTNND2, IL18, SYT4, ZEB2, ARL4A, SLC4A4, TMBIM6, VIM, GPCPD1, CCDC50, PPP2CB, RPS13, WSB2, RNF130, ABHD6, JAM2, ANXA2, PLA1A, CLCN3, UBA52, SLC27A6, ARL2BP, MASP1, ACSL4, NEFL, SYBU, KLHL13, LRRC49, SLC1A3, COX17, ULK2, ELAVL2, SLC1A2, GJA1, CCT5, EEF1G, SNCB, CHD9, GRM1, KBTBD4, NENF, TUBA1B, FABP7, CHGA, PHYHIPL, SND1, GHITM, TUBA4A, YWHAG, DDX3X, CTNNB1, KBTBD12, CCND2, HSPA5, MYEF2, ENDOD1, SEM1, FUT9, EIF4G2, TRIM9, SLC25A11, CKB, SULT1C4, SEZ6L2, SON, PLXNC1, COLEC12, TNIK, RPL10A, RPL13A, PCM1, PRXL2A, JAK1, PPM1B, PRELID1, MAP4K4, ISCA1, MAGED2, ATIC, ENPP6, PDLIM1, RBM39, LRATD1, ELMO1, SAT1, EEF2, LAMTOR1, GATM, PNMA1, SOCS2, ALDOA, CD38, INSR, SCN1B, CRIP2, HNRNPM, AKAP12, KHNYN, MEGF10, RPL28, KIT, CAMK4, AP1G2, CA10, FZD1, GUCY1A1, ATP5PD, NAP1L3, GCSH, CTNNA1, CAMK2N1, CAMK2D, SF3B1, GRIK2, RNF152, PNPO, SQSTM1, AP1M1, STMN4, GRM3, ACSL3, RNASET2, CLU, SEPTIN4, OGA, APP, KCTD8, ATP13A4, KCNA2, B3GNT2, TLN2, MYL12A, ZBED6, CALB1, KIF3A, HSPA4L, SFXN5, CDK5R1, CNP, ASPH, DNAJA1, ARHGAP5, ATP2B1, HHIP, HNRNPL, SLC12A2, DNER, UGT8, GAD1, DDR1, PON2, ANK3, GNB1, EIF3F, RPL37, TF, ITGAM, RPS11, SV2A, LSAMP, PFKM, VDAC1, GRINA, RUFY3, SEPTIN7, CCT4, NET1, PCSK5, TM9SF2, DGKZ, CMAS, PDIA3, JUN, AHNAK, NELL2, IL6ST, ADGRL3, TNR, PREP, RPL4, MORF4L1, PLTP, CLDN11, MDGA2, RPLP2, FGFR1, PCDH7, MAP1B, HDAC9, LARP6, FLOT1, AHCYL1, LGR4, NXPH1, NFKBIA, CAP1, XBP1, PTPRC, ARAP2, NRN1, CCDC3, TUBB4A, CDC42EP4, MAG, PRPS1, SCD5, HTRA1, TPM3, NEU4, CD151, HSPB1, QKI, PSAP, HAPLN2, CLSTN3, COX7A2L, LAPTM4A, TSPAN15, DNAJB2, SCRG1, CXXC5, RNF103, TAGLN2, SGTB, AHI1, CDIPT, PKM, AFDN, PLP1, TPI1, VCP, TSC22D4, NAE1, FAM171B, KCTD12, BACE1, NCAM1, PMP22, ELAVL4, MAMDC2, OGFRL1, CDKN2D, GAD2, ANKRD10, C8orf89, VSNL1, GPX4, PGM3, PREPL, ALS2, ETV1, GLS, PABPC1, LRP1B, SYNPR, PABPN1, PRKAR2B, GRM8, SLC20A1, SPCS3, LHFPL3, EDNRB, TRNP1, RPL27, CRMP1, CHST7, GPI, KIF5B, MARCKSL1, SYN2, AQP4, APLP1, UQCRC1, RPS2, EIF1, PTPRN2, PAX6, FAM149A, F3, PECAM1, SPOCK3, CHPT1, TMEM47, SMG8, OCIAD1, RPS9, TACC2, CADM3, BIRC2, NCAM2, SLC22A17, VSTM2L, RPS20, RBM5, MYO6, NRCAM, KIFAP3, INPP5D, BNIP3, CDH13, PPA1, SYS1, CSDE1, TCN2, SLAIN1, WBP2, C1QB, TMX2, HSPA8, SLC25A4, CAP2, TRIO, TACC1, PENK, KTN1, SGCE, ACTR8, CD63, SLC25A3, OLIG1, CNKSR2, MOG, RPL24, SPP1, PLBD2, APLP2, FERMT2, HNRNPR, CD81, UBB, CTNNA2, AP2B1, GPD1, SPTAN1, PPP1CC, RAC1, PREX2, NIPSNAP1, SULT4A1, SEL1L3, ADAMTS1, COX5B, NDUFS1, HOMER3, SLC38A2, RELN, SCG3, PDCD6, SNAP91, MYADM, ABI3BP, FAM110B, GPRC5B, EMC7, ANK2, PMPCB, TAF7, TMX4, MDH1, PPP3CA, NUCLEOLIN, GRAMD2B, HSP90AA1, MLF1, SEZ6, GNG11, ARPC2, OPALIN, LDHA, ADCY2, PARK7, PHAX, CLK1, DSEL, LAMP1, SCCPDH, RPL35A, ATP6V1G1, GOT1, GRIA1, EIF3K, ALDH1A1, CCNG2, CSPG5, NKAIN2, GRM2, RGCC, YWHAH, SLC38A1, RPS16, SPTBN1, MYH10, CCNL2, DOCK9, CADPS, CTSF, PLLP, STAT1, EPB41L2, LAMP5, GALNT13, EFR3A, MAF, NRG1, MRPS14, NTRK2, KIF5C, RPL13, USP54, PTN, RPS10, CCT2, ATP2C1, BCAP29, TENM2, CRTAC1, UACA, CADM1, LRRC3B, YWHAB, SMARCA4, TUBB4B, RPL12, NEGR1, PIGW, ELOVL6, MSMO1, NSG1, PDE4D, REEP3, LAMA1, CALM1, SPARCL1, PPID, NKIRAS1, PTGDS, HSPA9, CD93, FAM184A, KCNIP4, CANX, EML5, STMN1, SLC25A5, CCT6A, KLC1, COL9A1, PSMA7, NEUROD2, AP2M1, DNM3, PHLPP1, UNC5C, ERH, PLCB4, EEF1A1, ZIC1, SMAP2, SLC3A2, ANXA5, LANCL1, NTRK1, TMBIM4, SSH2, SLC3A1, NEFM, EIF3A, UBA1, CSMD1, GDI1, LAP3, KCNJ10, DLG2, PVALB, UTP6, HSPA4, TM4SF1, HCN1, CACNB3, HAPSTR1, ITIH5, MCUB, TLL1, CP, THSD7A, MATR3, RNF13, CHN1, NME7, SCN1A, RGS7BP, MID1IP1, SRPRA, GAP43, TRA2B, OLIG2, ENPP2, NDUFB5, RPS19, SRSF3, SLC2A1, SYT1, KPNB1, PEX5L, MAP1A, RPS7, COPB2, ENO2, KCNJ16, SDF2, PPP2R2B, ZBTB18, RIT2, NRXN2, BASP1, AP3B2, DSTN, FIGN, COXFA4, GUCY1B1, CERS2, PTGES3, MINDY2, ATL1, CADPS2, NDUFC2, ZHX3, LGI2, CTTNBP2, OXR1, TMEM178A, TRIM2, LRP2, ARPP21, CALD1, MAPRE2, SOX2, MTCH1, GPR17, RCAN2, ATP5PB, CX3CR1, NHERF2

Column: ADVS-12-2413819-s001.xlsx-Cerebrum-gene
Genes (695): CWC15, IER5, NDUFB2, COTL1, LIMCH1, PTPRS, TPT1, EEF2, SLC2A8, CD3E, CHD9, OGFRL1, LANCL1, EIF5, CERS2, TMEM117, GRAMD2B, MOG, GPSM3, PPP1R15A, NCF1, RPL6, CREM, SRP14, NCAM1, CDC50A, ANLN, HPGDS, TF, RPS12, GSN, CLK1, FABP5, CD63, ZFP36, GRN, LAMP1, SDS, SNX3, YWHAH, RPS6, DNAJB4, SKP1, GPR34, PBXIP1, FUCA1, KCTD12, RPS26, EIF3D, AQP4, ARHGEF2, HEXIM1, ALDH2, SRSF1, OCIAD1, RPL36, EEF1A1, BNIP3, CTSH, NEU1, ALOX5AP, TOB2, TMEM176A, GABARAP, DLG2, BLTP1, PPP1R3B, TNFRSF1A, APLP1, JMJD1C, SRSF7, NR4A1, TKT, MORF4L1, NENF, NDEL1, C8orf89, CSPG5, RPS23, RANBP3L, ANXA1, STAT6, MORF4L2, RPL9, RNASE6, ELMO1, PPP1R14A, FIS1, MACROH2A1, CXCL8, KLF6, C1orf162, SORT1, FAM149A, IFNGR1, BZW1, LYN, TMBIM6, PTAFR, PLSCR1, RGS1, NEDD8, SRSF11, TMBIM4, ITGB5, AP3B1, CORO1A, UBB, STIP1, GYG1, LY86, MICOS10, P2RY13, CCR2, CCL8, DDIT3, HAPLN2, TMEM125, SPARCL1, NUCKS1, ITSN2, LMAN2, PLEK, NTRK2, MARCKSL1, DRAM2, NDUFB9, ALDOA, STMN1, TAGLN2, IER2, NUDC, NIBAN1, RPL37, CYRIA, LAPTM5, ARPC2, AAMDC, TSPO, CNDP2, EGR1, PSMB5, HYPK, THSD7A, MBOAT7, SRSF6, HLA-DQB2, DNAJB2, GNB1, HSPA8, CCND3, FRMD8, STK17A, PPP2CB, TG, H2AZ2, SERBP1, MICU2, TMEM278, TPM3, AP1G2, PON2, PTPRCAP, CD47, B3GNT2, GDI1, PYGL, NFKBIA, MRC2, MID1IP1, MPZL3, SERTAD1, TALDO1, PTPRD, CTSS, ENPP6, ITM2C, PLBD1, S100A12, RAB1A, MAF, SEC62, RPL22, GLS, GPR37L1, HSBP1, TRAF3IP3, PTGES3, RGS2, RPL23, TSC22D3, RPL35A, KCNA6, NPTN, RNASE1, NFIL3, FOS, RPL12, ARHGAP30, SSH2, S100A1, RPL19, EIF4G3, YPEL3, SEPTIN4, ULK2, RIPOR2, ERP29, NUAK2, APP, GJB1, PSME2, TSPAN15, OLIG2, RPS9, SLC16A3, RNF10, SDK1, BLNK, TTLL7, SNX10, LARP6, FGD2, VCAN, ATP1B1, CD53, COX17, ENPP2, S100B, MGAT4A, RPL13A, PXK, RPLP2, RPS7, EVI2B, ATP6AP2, RAB5IF, HIPK2, ABCA9, BANF1, FABP7, RPS20, PSMA3, PPP2R2B, TMEM119, SAMD9, MMP1, DAZAP2, SMAP2, RPL24, HMGB2, SORL1, STMN4, BRCC3, PSAP, DSTN, TMEM140, RPL13, PAFAH1B1, AP1B1, AKR1B1, OPALIN, CALM2, OLFM1, HNRNPK, AZIN1, SQSTM1, PGK1, PEBP1, FEZ1, MCAM, GIMAP6, TUBA4A, RGS10, DTNA, PSMB6, BTF3, TSC22D4, RPS2, ALDOC, MYO10, CD68, DNER, HVCN1, CCDC93, RPS10, PTPN12, AIF1, RAC1, LCP2, BCAS1, ARAP3, ANXA2, HSPB1, UCP2, RRAGA, WIPF1, CMTM5, RPS16, HEXB, EEF1B2, DDIT4, CDKN2D, EIF3K, MTURN, PABPC1, MYBPC2, CD3G, CHCHD2, NUCLEOLIN, LSAMP, LAMP2, ACTR8, HSPH1, RBM39, GPR75, ZCCHC17, GPCPD1, TLR4, WDFY4, PDCD6, CDC42, LONRF3, MTG1, NDUFB11, CYTH1, NUB1, EEF1G, FKBP2, EYS, DOCK8, C1QB, MLXIPL, KLF12, GLUL, CHN1, SCRG1, DPYD, NDRG2, S100A16, EZR, ARHGAP15, MAFF, SAT1, SCG3, DOCK4, TUBB4B, TPPP3, SPARC, COXFA4, SLC2A5, DDX5, RPN1, GMFG, CD81, BASP1, AOAH, LGMN, NPC1, CA2, PTPRC, LACTB, RPL29, SCCPDH, COL9A1, CSF3R, CD48, SUPT4H1, CSF1R, OAZ1, UFC1, CCNG2, ZFAND5, JUN, UBE2B, CCDC141, PABPN1, TUBA1B, GALK1, THRA, JUNB, IFI6, MACF1, JMJD6, HHIP, LTB, WBP2, RBM25, CAPN2, CDC42EP2, H2AC20, HMOX1, ATP6V1G1, ARHGAP24, TMEFF1, MBP, CYBA, IL1R2, TIFA, TUBB2A, MEF2C, RALGAPA2, PLP1, GJA1, CHMP2A, VIM, MYADM, MAP7D1, CD44, GLO1, PCF11, HSP90AA1, PHLPP1, RUBCNL, ENO1, SRSF5, C5AR1, CTSA, IL4R, SLC49A3, RESF1, BIN2, CCPG1, RNASET2, SSTR3, CFP, CTSW, BTG1, SCD5, CARD9, NKAIN2, MARCKS, EHD1, FAM220A, ARHGAP5, NDUFS7, PTGDS, BIN1, MT3, LUC7L3, MCL1, SLC44A1, PARP1, KMT2E, SLC25A4, LMTK1, ARPC1B, TRA2B, SRGN, SUB1, CTSD, MEF2A, TUBB4A, ARGLU1, ATP5PO, LTA4H, TMEM258, RPL10A, LAMTOR4, RILPL1, EIF4A1, AHNAK, CCNL1, EVI2A, IFIT3, PARK7, TSPAN31, G0S2, FNTA, CRTAM, TLR2, GJB6, SELPLG, RPS11, JUND, MAT2A, PNRC1, IVNS1ABP, HSPA6, PRR13, CCT4, RPS14, ATG3, WFS1, RALGDS, PRXL2A, ELAVL3, TCN2, RPS13, TREM1, BBX, C1QC, NPC2, PCMT1, FYB1, PREX1, TMX2, RTKN, LAPTM4A, ST13, MAP3K5, CTSB, ARF6, MAP1A, LGALS1, FGFR1, INPP5D, RBM5, GPAT4, GLA, FAM91A1, SERINC3, RPL4, CTSZ, LRRFIP1, ZC3H10, SHANK2, CNBP, GCSH, EPB41L2, MNDA, LST1, COX5B, MMP8, NAMPT, CX3CR1, HSP90AB1, EIF5B, ISCA1, CCND2, BNIP3L, CLU, LMBRD1, DUSP1, RUNX2, RUFY3, ARF4, ADCY2, PSMB10, LAMTOR3, PGD, IL15, PLLP, FCGRT, TEX14, SGK1, DUSP2, EWSR1, RPS19, UBR1, PNISR, LCP1, CNP, RPL36A, NT5C3A, TOB1, CADM1, HBP1, CPE, RPL15, MMP25, YWHAB, COPS9, SKAP1, ACSBG1, SON, RCSD1, GADD45A, LAP3, SLC1A2, SEPTIN7, ARHGAP25, RPS28, SLAIN1, SPI1, LAPTM4B, GRIA1, RNF13, JPT1, KTN1, RBBP6, RAB24, C6orf62, BAZ2B, CLIC4, MAPK8IP1, BEST1, CALM1, C16orf54, FGR, EDF1, GPRC5B, CAP1, EIF3F, CCT6A, S1PR1, PLXDC2, BCL3, FRMD4A, BRD2, PSAT1, TXNIP, LY6E, ARHGDIB, DNAJA1, BAG3, PRRC2C, CYB5R4, LRP1, MAFB, ERMN, GLIPR1, ZBTB16, CRYAB, YWHAQ, APBB1IP, APOE, IL18, CLTC, LHX2, OLIG1, MAG, PRDX5, PSIP1, HMOX2, RPS5, RGL2, CCT2, HNRNPC, SLC4A7, CLK4, MXD1, ANK3, CHMP3, LIMD2, HTRA1, COX4I1, BACE1, MERTK, SERPINE2, ANXA7, FSCN1, RPL28, EIF1, NCF2, IFNGR2, S100A13, ARPC5, DNAJB1, CLIC1, KCNJ15, TAF7, MYL12A, SF3B1, JAM2, DTX2, ITGAM, PLTP, LCK, MAP4K4, CD9, SLA, DDX3X, CADM4, ISG20, PIK3CD, TTYH1, RPL7, XPO6, PCBP4, MAPT, SELL, CCT3, GOLGA4, H2AC21, IER3, ICAM3, CXCR4, MAFG, LMNB1, RYR2, S100A4, ATF3, CLDN11, NAV3, PTN, UBE2D2, PLEKHO1, DDX39B, TSPAN8, RPL27, VNN2, EIF2S2, SPP1, QKI

Column: ADVS-12-2413819-s001.xlsx-Epididymis-gene
Genes (313): SORL1, RPS11, SRSF6, ZBTB20, TOP2B, ANXA2, HNRNPA1, EPCAM, ARMC12, PARD3, OTOGL, TRIP11, RPS10, CROT, PSMB10, RBBP7, PNN, HNRNPL, CES2, HOXB6, ALDH1A1, RPL27, RPL13, MDK, ZFHX4, MNDA, EXOC6B, ZBTB18, CDC42, MCAM, VWF, KRT19, PLEKHA5, CDC42EP3, ACAD8, NPTN, SYNE2, TSPAN1, CNN1, ITIH5, TMEM59, RBM25, SRSF7, MYO3B, PABPN1, BTG1, DOCK10, GRB14, PTPRC, EWSR1, AHNAK, MATR3, SPTAN1, STXBP5, ACTA2, UPF2, TBC1D4, MYOF, UBB, RESF1, RPL19, ATP13A4, TAGLN, CBX6, IFI6, GFM1, LUC7L3, GATA3, HLA-DQB2, EXOC3, RPL9, RPS2, TUBA1B, APOE, CKB, MORF4L2, ZMYM2, ITGB1, COL3A1, NEXN, MYL6, CD63, ACTN4, COL14A1, SPINT2, RPL23, EEF1A1, PSAP, CITED1, LMOD1, UBA52, SF3B1, RPS6, SRSF5, PDK4, NUCB2, SON, SLC39A10, RBMS1, GSN, FNBP4, TMF1, SRSF11, JAG2, MYO1B, EGFR, PIK3C2G, ACOXL, CCNL2, RPL7, CLK1, SOD3, LCP2, PCP4, GLB1L2, RBM39, ABCB5, RPS14, FLNA, KIF4A, SLC22A17, GRAMD2A, RPS23, FAM133B, CALD1, SDHB, MYL12A, NCOR1, EEF1G, EIF1, HSP90B1, LY6E, HOXB5, ANKRD10, COL5A2, PDLIM3, SPATS2L, JUN, HSPA8, ACAP2, DES, LRRFIP1, RPS20, SRSF10, SLMAP, ATP2A2, FBN1, DNAJC10, EEF1B2, SLC25A3, ATP6V1C2, TLCD1, TACC1, RBM5, KIDINS220, PTPRM, RGS2, NDE1, FBXO21, CTNNA1, RNASE12, FAM91A1, PDS5A, WDR1, SLC4A7, RPL6, TBX3, EEF2, PREX2, KLHL24, QARS1, ESPN, PIGA, MYH11, PPP6R3, ENPP2, RBBP8, LRP2, RPS9, APP, ATP8A1, PEBP1, HSPA5, ABCB1, PATE1, RPS12, PRKD1, ZFAND6, ATP1A1, MYCBP2, RPS16, LDB2, SNRNP70, SLC5A12, COL1A2, TLR2, TES, GPX3, MACF1, ARPC2, ARR3, ZRANB2, CLASP2, RPS26, LIFR, WFDC11, C6orf62, SORBS1, CALM1, ZBED6, CHID1, MAT2A, PLPP3, PPP1R12A, ADAM28, SPTBN1, PGM5, RPL12, RPL4, PNISR, RPL13A, POSTN, CTNNB1, FERMT2, RTL5, HSP90AA1, MYO6, RPS7, UBAP2L, ERO1B, ITSN2, KIAA1217, TP63, CLU, TMBIM6, ARHGAP21, TSHZ2, NPC2, ILK, PAXBP1, COL1A1, CRISP3, SSR4, USP28, NFIB, TPM2, SFPQ, TRIP10, TPT1, RYR2, LAMC1, MGP, GREB1L, ACTG2, AKAP7, CTSW, GABARAP, TMEM87A, KRT8, SEC61G, FKBP14, RPS5, BAZ2B, RPL37, GRHL2, SPARC, PLIN2, USP11, CRYZL1, KCNN2, LAMP2, EXO5, CTSS, MPZL3, BRWD1, HSPB1, HNRNPDL, FGFR2, RUFY2, HSP90AB1, SNX5, VAPA, IGFBP7, ITGB1BP1, RPS13, TRIT1, RPL28, RPS28, NKTR, SPARCL1, WFDC9, DSTN, DDX17, TPMT, VMP1, PIK3C3, GLUL, SRRM1, SYNPO2, ARGLU1, RPL35A, MYLK, KRT7, PDCD6IP, ACTN1, PCDH7, DDX5, CRISP1, RPL24, RABAC1, RPS19, EHF, PAM

Column: ADVS-12-2413819-s001.xlsx-Heart-gene
Genes (1381): PPP1R12A, PUS7, PCBP1, RPS6, MUSTN1, APLNR, PTN, RPS23, BCAS3, GPC5, CYTH2, H2AJ, CD3E, CNN1, PAPSS1, ARHGAP30, MPDZ, ATP5IF1, COL3A1, RESF1, PSMB8, PCDH17, ITM2A, TCF4, TNNT3, VWA1, LY6E, ITM2C, RALA, EPHA6, YJEFN3, GPX3, C11orf58, LUC7L3, FERMT2, NRROS, SMIM10L1, CLIC4, LAMB1, PRKAG2, NMT2, MRC1, NSRP1, DMTN, BTF3, SLIRP, SYNE2, CNRIP1, NFIB, EEF1B2, ITGA6, CNP, COPS6, OAZ1, ERP29, P2RX1, EEF2, PBXIP1, DNAH14, SRSF3, CD3G, SEC11C, COLEC12, ATP6V1C2, NDUFA1, RHEB, PPP1R18, PDGFRL, SAT1, RPL19, HTRA1, C1QBP, NMI, IDH2, NAA20, PSMB9, SPOP, CDC42EP3, TMBIM4, EYS, NDUFB10, CTSH, GATA2, PLOD2, CCDC141, ABLIM3, AHNAK, RBBP7, CYCS, MPZL1, ANXA5, EIF2S2, ABI3BP, ERG, LSM6, SRSF11, SQSTM1, COMMD6, KCTD11, TSPAN13, PTGR1, RPL36A, DDX60, EIF5B, URI1, EGFL7, COL5A2, RPL13, PKIG, APP, RPL9, FOS, GALK1, NCR3, RAPGEF2, AKAP12, KLHL8, MS4A2, SNTG1, CTNND2, ST3GAL4, COXFA4, SEC62, PALLD, KLF10, NDUFC2, SRPX, ROBO4, TBCB, RCSD1, NME2, GMDS, LMCD1, NELL2, RGL2, RPS9, COL5A3, ST13, CMTM3, CCT7, CKS2, HEBP1, ANXA1, ENO1, EIF3D, COL27A1, DISP1, SCAPER, MICAL1, NDUFS8, COL8A1, SEPTIN4, SMC6, GLIPR1, GOLIM4, CTNNAL1, HSP90AB1, ANXA3, MYOF, COL4A1, RPL15, TUBA1B, CROT, NEXN, SUCLG1, H2AC21, FHL1, VDAC1, DYNC1LI2, SDC2, FSTL1, NONO, SSTR3, PLPP3, BCAR1, MESD, MAT2A, CNN3, TGFB2, MCAM, LAMA2, NDUFB2, MMRN2, NDUFV1, TBC1D22A, FUCA1, RHOJ, ATP1B1, TPM2, HPGDS, ALCAM, CENPX, MARCKS, PSMC5, RAN, TRIP10, KANK1, HSPA8, CDC37, IGFBP5, ANGPTL1, CASQ2, IER2, TRAT1, TPT1, PPA1, CCNI, EFEMP2, SNRPN, SSR4, CFTR, S100A16, FBN1, RPL37, HSPH1, RHEX, FBLN2, MRGPRF, EDNRB, ATIC, RIOK1, ELN, PLPP1, GLT8D1, LDHA, HSP90B1, CCNL1, ADAM23, ARPC1B, ITIH3, NDUFB1, GFPT2, BCAP29, RBBP6, ATP2B1, SLC8A1, KCTD9, CNDP2, CC2D2A, MMP2, LAMTOR4, RHOH, ALOX5AP, ACTN1, GSN, C5orf24, SFRP1, CAPZA2, SNX2, AAMDC, TLN1, SORBS2, ARHGAP18, ETS1, GRB14, KDELR3, P4HB, PDCD6IP, ARL6IP5, RETREG1, SNX9, PRRX1, NPR1, ST7, CAP2, TMEM126A, COPS8, DCN, ATP5F1A, FABP4, SHC4, RPL10A, SUMF1, PRKAR1A, PIGS, CD2, GNG2, NENF, FGF12, OPCML, PRPSAP1, ZYX, PDLIM3, CLIP1, NUCB1, TMF1, PIK3R6, FNDC3B, NDUFB11, PDCL3, PNRC2, GSTA4, TMED3, ARL15, DHRS3, MAPRE2, CTSK, SHISA4, S1PR1, DLK1, MGST3, LGALS3, FABP5, CTTNBP2, RRBP1, FHIT, DNAJC8, CDC123, ACADM, ZNF521, IER3, ABCA8, TSPAN15, ISLR, MEDAG, RPS20, PDIA6, SRPK2, SRI, BCAM, PPP3CA, TAGLN, NCKAP1, TIE1, TMEM43, GAS6, IL6ST, SPTBN1, CPVL, AGPS, FXYD6, MRPS15, PSMC2, HLA-DMB, QKI, KCNE3, TSNAX, HDC, ERP44, LRRFIP1, TOB1, TMEM154, SLIT3, CYSLTR2, ARL3, CAV1, NRP1, ITIH5, SLMAP, PPFIBP1, ADGRL4, VDAC3, BAZ2B, TUBA1C, REEP3, MFF, FSCN1, BTD, MYL12A, RPS16, TAF7, TAX1BP3, CALM2, PRMT1, ANGPT2, MORF4L2, ZFYVE21, SMTN, ROMO1, AFF3, CHCHD2, RPL7, NDUFA10, LIMD2, RAB44, WLS, ABCA9, ARPC2, SLC27A6, NDE1, PTPRE, FBLN1, PSAP, EIF3M, CTSS, SNRPF, IGFBP7, RALB, PAM, ACKR3, GPX1, CTNNA3, PARK7, CSDE1, JUND, FKBP2, PA2G4, SELENOM, ADAMTS1, GJA5, TIMP3, ECM1, EDF1, NID2, NIBAN1, CH25H, TMEM51, BGN, GRN, DLG1, ATRAID, PTGES3, LGALS1, TCF21, EFEMP1, EXOC4, TNXB, TXNIP, LTBP3, MYO5B, ACSL4, PTPRCAP, ALDOA, ENG, ANXA2, EEF1D, NSMAF, PLEKHA5, TMX4, NSMCE4A, PPP1CB, GSTK1, PDE3A, SPMIP1, NAALADL2, OS9, PDLIM1, RPL12, GPHN, SEM1, TMEM100, NPTN, SUSD4, ISG15, CAPG, SPART, ZEB2, S100A4, ANK3, STOM, AGBL4, SMARCA5, JAM2, TAP2, TINAGL1, TENT5A, DUSP1, NTN4, NUTF2, PRXL2A, CYSLTR1, DNASE1L3, LMNA, CCDC146, NUB1, CCT4, NFE2L1, SLC35D2, RPL27, ADAP2, OR51E1, ARHGAP10, IQGAP2, RSRC1, PECAM1, FIBIN, ACTA2, PSMB5, PTPRM, MACROD2, BCAP31, POSTN, FGL2, DCC, GLT8D2, MEF2C, BRD2, COL1A2, OAZ2, LAMP2, ATP5PD, CEP85L, TGFBI, TEX14, HSD17B11, SDHA, SPARC, RPN2, CWC15, KARS1, BMP2K, ARAP3, LCK, NDUFA8, ATP5MC3, SUB1, TTC9, PPM1A, GADD45B, NDUFA5, DNPEP, TAGLN2, HNRNPF, SEC31A, RAB27B, C12orf57, NDUFAB1, CRIPT, HMGN3, G0S2, LRRFIP2, SLC38A11, MGLL, GZMM, CUL1, HSPA9, NDUFS5, ABLIM1, PSME2, COX17, AFAP1L2, PALM2AKAP2, HINT2, NDUFA2, CYC1, EGFLAM, WWP1, LAPTM4B, SNRNP70, NDUFB5, HTRA3, MORF4L1, SERPINE2, CD82, GPR37L1, SRSF5, PLS3, FCER1A, HES1, KCTD12, SOCS2, VPS29, SOD3, RFTN1, ITGA7, PSME1, RPL13A, RAB1A, SEMA6A, CHMP2A, CKAP4, HSPB1, PSMA3, LDB2, NDUFB4, SLITRK6, GUCY1B1, SH3BGR, CAT, ATP6V0A2, HCLS1, CAPN2, NFKBIZ, ANXA4, APOA1, CTSF, RGS5, RELN, SCARF1, PLSCR4, UXS1, MICOS10, MAP4K4, RPL23, NUDC, NECTIN3, LAMTOR1, CKB, RPS19, VWF, MGP, SDCBP, CSMD1, MEOX2, EXT2, CD302, LRP1B, TOMM22, HYPK, ELK3, VAMP5, C6orf62, ARHGAP21, PIP4K2A, CDC50A, RGS7BP, PKM, DYSF, TACC1, UMAD1, TMBIM6, CTNNA1, CMTM8, SERPINF1, COL12A1, PLCB1, TFPI2, EIF1, PLBD2, MDH2, COL1A1, MDK, RHOC, JUN, WDR48, UGP2, VCL, LAMA4, DACH1, GPI, NDUFV2, EGR1, ATP5F1C, SPTSSA, CIAO2B, LMO4, EPHX1, CAP1, SMOC2, GABARAP, NR2F1, SRGN, RNASEH2B, DLG2, PHIP, POLR2I, ENDOD1, ACTR8, SHISA5, XBP1, COL6A6, HSPA12B, TBX2, CHCHD7, MRPL57, EIF4A3, VKORC1, DDAH2, MRC2, EMD, LCP2, CLEC14A, UTP11, COL4A2, IGFBP6, NES, FAS, TMEM140, KIF2A, NUCB2, GJA4, LTBP4, TXN, LCP1, FAM135A, VASN, NTF3, COPS9, SEC63, ATP5PB, TAOK3, SLC25A3, EZR, CORO1A, NRP2, OLFML3, PROCR, ERLEC1, MCTP1, RAB11A, EEA1, MATN2, IFNGR2, HNRNPM, HSPA5, ANKS1B, LUM, YPEL3, TUBA4A, CCPG1, MPZ, ITGA4, NR4A1, JAK1, FILIP1, CCDC107, ASAP2, SEPTIN12, SLC29A1, CCNL2, LAP3, AOAH, DNAJA1, HBS1L, KDR, STOX2, MDH1, C7, ACAT1, RPS11, THBS4, AGA, CD151, ITGB5, P4HA2, ECHS1, TYMS, TUBB6, ERH, RPS7, SRP14, RPL35A, SDK1, GLB1, ART4, BMP2, ARL1, GNB1, SLAMF1, NDUFA12, CCDC80, DKK3, EEF1A1, PRKD1, GPNMB, CAPZB, GMFG, RAB11B, FRMD4A, KLC1, DDIT4, TXNDC15, VASP, WDR55, MAP3K5, CTNNA2, BIN2, TGFB1I1, PTPRC, CSMD3, HAPLN3, CBX1, CDH13, SDF4, TMEM88, CLIC1, COX4I2, SGK1, GRAMD2B, ASPN, PSTPIP1, COL14A1, GPC6, LOX, HEXIM1, FILIP1L, ITSN1, STAB2, IFNGR1, MOB2, MLPH, DAAM1, KHDRBS3, FAM204A, AMOTL1, G3BP1, RPS12, RBFOX1, EMILIN2, COL6A2, PTGDR, MYH11, IL33R, MYO6, STARD10, DDX5, CD44, GPIHBP1, NDUFB3, ADGRE5, ABCC9, MYH9, TF, GALNTL6, FRMD4B, ALDH1A1, CD109, GLS, PHYHD1, DYNLT1, RPL28, KCNMB2, HS3ST1, NRG3, PLAC8, ACTN4, SKAP1, CAPZA1, HSPB6, CALD1, EPS8, NFIA, NREP, TMED10, TM4SF1, FEZ1, SLC2A4RG, CD53, ECM2, CPQ, PCOLCE2, CTSB, RPL26, YWHAH, CD48, GRID2, BANF1, ADCY3, UBE2E1, SMARCD3, BTK, VCAN, DPYSL3, MOXD1, DNAJB4, NCAM1, MRPS6, ESAM, MRPL20, VIPR1, CTDSPL, RPL6, LBR, HMGB2, SPON2, ISYNA1, APOBEC2, PPP1R12C, UTP6, DPP10, SKP1, MRPL52, MMP23B, AIG1, PLEKHO1, COPS4, HNRNPA1, DHX36, OGN, FAXDC2, CAVIN1, RNASET2, PDCD4, EDNRA, CTSC, MYCBP2, RCAN2, ZBTB22, PRDM8, MECOM, COX5B, GSTO1, SLC39A1, CCT6A, STMN1, AFAP1L1, GNPTAB, LPP, PDE1C, RAB13, CD300LG, CNBP, PPA2, ANKIB1, HADHA, MMRN1, FKBP11, OSTF1, RGS13, CADM1, PRKCB, UTRN, FMO2, NAV1, EVA1A, CD81, BMP4, RGS1, FNDC3A, KLF6, VAPA, MFAP2, CCT5, SGCE, TOB2, PTGIS, PSMB6, STX3, RPL24, VAMP8, GPC3, AP1S2, MYO1B, TKT, GLRX3, GAS1, PTGS1, KIT, RILPL2, H2AZ2, TSPAN3, SLC49A3, MASP1, MAGI2, NPC2, LIMCH1, TALDO1, MYL12B, TRAPPC5, TRIM22, TCEA1, ATP1A1, CCT8, RBIS, ARGLU1, PTGER3, HIBADH, CBX6, ATP2A2, VIM, PCMT1, GRB10, ACAA2, SMYD3, NUDT5, FLNA, POLR2F, SPRY1, ENO2, BAG3, IFI27L2, EGFL8, DPT, LAMTOR5, FKBP7, GPX8, DSTN, LTBP1, TAP1, CLDN5, ADD3, MAF, EIF3H, PRKN, CTSW, PLCB4, NKTR, KIAA1217, CTSD, SLC2A9, CNTNAP2, PLOD1, GCSH, TTLL7, PABPC1, VPS28, SNCA, ARHGDIB, CD9, LRP1, S100A6, HSPG2, LAMC1, CALM3, SEPTIN8, RAB32, TESPA1, SF3B1, ARHGAP25, RFTN2, RPS5, PSMA6, RFLNB, ECSCR, UFD1, ASPH, PCNP, KBTBD11, YIPF4, ATF3, PRDX5, UBB, DOCK10, TSC22D3, ALAS1, CLTB, NFKBIA, SDHC, SPARCL1, C5AR2, DHRS7, RBM34, MTCH1, RPL22, ATP6V1G1, PIK3R1, TIMP2, CLINT1, EBF2, CNTN5, PMP22, PTPRG, DEK, TPM3, CAST, RCN1, DOCK9, CXCL16, MYADM, IER5, SSB, SCUBE2, SH2D3C, NDUFS7, MPHOSPH6, JPT1, NDUFAF8, CYB5R3, PDCD10, CRIP2, IFRD1, TCN2, CPE, STK38, PEBP1, ZC3H10, CD93, TJP2, UBA52, ERCC6L2, TLCD1, GATD3, SNX3, ITGB1, NDRG2, SOX18, CALM1, SCP2, ISCA1, RNF167, NFE2L2, ANO6, HSP90AA1, SMAD1, ELK4, TSPO, CCND2, EMP3, SP100, ZSWIM6, OAF, RASAL2, RPLP2, SESTD1, CCN1, SERPINH1, PARP1, MFGE8, EMC2, HDAC7, RPS28, ARPP19, RGCC, NDUFS4, ICAM3, CLK4, MCUB, EHD1, ITIH4, LMOD1, ITGA9, RRAS, HEXB, ARPC5, SEPTIN11, CHMP3, HLA-DQB2, PDE4D, S100B, GHR, RNASE4, PPL, JAG1, LRPAP1, APOE, PRDX2, GPRC5B, ARPC3, STAT1, ZFAND5, COL6A1, C8orf89, MYH10, S100A13, UCHL1, RSF1, RRAD, PPP1R14A, YIPF5, COL6A3, ENPP6, KCNIP4, SCN7A, BTNL9, ARL4A, TIFA, LAPTM4A, VPS13B, TTC1, TIPE3, INPP5D, NMRAL1, VDAC2, ABCC3, CCDC152, ILK, C1S, TRAF3IP3, S100A1, CMTM7, SYPL1, ANXA6, FH, CDKN1C, NMNAT3, CITED2, ADIRF, ACSL3, BTG1, WIPF1, FSTL5, DDX3X, PRKAR2B, CTNNB1, PMPCB, CLU, ATP5PO, LINGO2, IFI6, CENATAC, COBLL1, SULF2, PALMD, ZFP36, NOL7, PFDN5, MNDA, MXRA8, CYBA, RBBP4, JUNB, SLC40A1, FNBP1L, C1R, CXCL12, SEPTIN7, KTN1, THBD, COL28A1, MAP1B, PHACTR2, SMPD2, SLC25A4, C1orf54, BACC1, SCCPDH, MED21, MFAP4, APOLD1, TMED9, ELOVL6, EPB41L2, IFITM5, ACKR4, EID1, UACA, ACO2, PUF60, FAM43A, ARMCX1, RCN3, CXXC5, ZNF662, PLEKHA1, COL18A1, F2RL2, NET1, THBS2, CDH19, CHMP5, MYZAP, P2RY14, GUK1, ACOT7, HDLBP, TFPI, MICOS13, SLC22A17, RALGAPA2, PSMB10, LRRN4CL, SDHB, FGFR1, GYG1, GALNT1, NHERF2, HLA-DMA, NDST2, GNG11, SERPINA3, FYB1, HDAC9, DENND5A, CFI, AFDN, SFT2D2, PPP1R15A, UQCRC1, HSPE1, UGGT2, HSD11B1, NDUFB6, KCNJ8, PRSS23, DDIT3, PLTP, TNFAIP6, RPS14, MYOC, NDUFB9, WDR7, CD84, PCOLCE, FCGRT, CRIM1, ESYT1, EFNA1, CCT2, SNTB2, EMC6, BNIP3, NDUFS2, RPS26, CD74, HADH, SH3KBP1, BLOC1S1, CHD9, LTB, NRN1, BUD23, HSPA6, NTPCR, DUSP6, WDR1, CD36, DES, ADK, ZCCHC17, FBLN5, FXYD3, ATP5F1B, EIF4A1, RASL11B, COX20, CAVIN3, VPS35L, FLRT2, RPL4, LRRC17, PLAU, ALDH2, SURF1, SLC60A1, CLK1, MLX, C3orf70, VCAM1, TUBB4B, CAVIN2, NDUFS6, SERBP1, GADD45A, DYNC1I2, ADGRF5, PCF11, DAB2, SSPN, DNAJC1, LAPTM5, PARP9, GFRA3, PDHB, RGS2, COX4I1, GPBP1L1, FN1, CRYAB, RPS2, CDO1, BMP5, SERPING1, EBF1, WARS1, DKC1, ACTG2, RNF26, EFTUD2, FAP, DTX1, ESF1, SGCZ, PTH1R, THRA, ARHGAP29, ARHGAP5, TGFBR2, PDLIM4, ATP1B3, KCTD1, MYL6, MYLK, CCSER1, PNISR, FAM162B, PRDX4, QPCT, RAB5C, CD63, TXNDC17, SYBU, IGF1, MXRA5, SDHD, LYN, MEIS2, UBA2, RPS13, GJA1, COMMD1, PTPN12, ADA, DNAJC10, NAP1L1, PLLP, LAMB2, ELOB, PLK2, B2M, KCNMB1, PARD3B
